Paper: PMC12286858
Source: Rummagene, which extracts columns of genes from supplementary tables. Genes are given as human symbols even where the study used another organism, and not in the table's order.

Column: 41586_2025_9070_MOESM1_ESM.pdf-18-CD33
Genes (9): CD19, THY1, CEACAM8, CD7, CD34, TFRC, MME, PTPRC, CD38
